Paper: PMC8042384
Gene lists read by software from the paper's tables and supplementary files (Rummagene). Names were converted to human gene symbols, whatever the organism studied; row order is not kept.

Column: Table_2.xlsx-Sheet1-Nearest_Ensembl
Caption: 38, NFκB subunits NFκB2 (p52) and RELB, tumor suppressor p53, TNIP1, and CREB1 ( **Table S2**)  p65 promoter binding sites in colon cancer cells  Click here for additional data file
Genes (211): CXCL2, DARS1, HIVEP2, MAP3K11, TRIP4, OPTN, MYADM, KLHL5, CD276, RIGI, NEURL3, TAF4B, ARSG, MRPL30, HMGXB4, NAA80, MAML2, RRAS, STAT1, IST1, ETS1, AMER1, BNIP1, SPPL2A, PAN2, PRPF39, CYLD, UBE2D3, NOCT, SEC16A, TNIP1, ZBTB14, ANO9, PBRM1, NFKBIE, TINAGL1, GSTO2, SLC25A12, KLF10, FAM222B, PHLDA2, HTATSF1, MTMR14, IL32, CNNM3, FOSL1, PRRT2, SGO1, OAS3, NRARP, RAP2C, HDAC9, MAK, GPBP1, TP53, SF3B1, KBTBD2, DRAM1, ZNF641, BACC1, GNB1, ZNF678, CS, MAP4K2, SMG1, EIF2S3, COX18, CXCL1, POLRMT, TP53BP2, NR4A1, TEF, NFKBIA, DMXL2, ZBTB25, TFE3, CACHD1, BIRC3, FASTKD4, RAB27A, RCOR3, HIP1, WAC, SPATA6L, METTL21A, GSTP1, FCHSD2, SMPD1, TYK2, RELB, TMBIM4, RFFL, RTKN, SREBF2, MAP4K4, NFKBIZ, TBL1X, SEPTIN8, IKBKE, CCDC122, ENKUR, CDC20B, IL17C, STX11, TICAM1, FAM110A, NINJ1, MAP2K3, ATG16L2, CYREN, PANX1, CA11, ANKRD33B, CCL20, ZNF3, PTK6, PLCG2, GPATCH2L, EPB41L2, MIDEAS, DDX31, TRAPPC3, SCNN1G, GCA, PPP1R15B, NFKB1, ATP5MC1, WNT10A, MAPK6, NFKBIB, APLF, POLR1F, TRPV3, SIAH1, TESK2, PLPP1, PAK4, ZBTB10, ALAS1, F3, YAF2, IKZF3, ZNRF1, CLIC4, ATP5ME, ECT2, SDC4, KLHL22, REL, SYNPO, CBLL1, MCFD2, MAFF, GLCE, PHLDA1, CXCL3, PPP1R15A, TNFAIP3, THOC1, EFEMP2, ZC3H12C, KCTD11, BTG2, PDGFRA, ANP32E, TRAF3, PLLP, RAPH1, SNRPA1, EDC4, SKIDA1, VPS28, MAP3K8, ZNF581, DNAJC10, PTPN2, IRF2, MSANTD3, NDUFV2, APBA3, TJAP1, BCL3, IMMP2L, SLC9A8, GPR108, NFKB2, IRF1, IL4I1, CHD4, NDUFAF4, TMEM263, REPIN1, NAB1, CXCL8, PLEC, ICAM1, KANSL1L, SUCLG1, C12orf57, LIPT1, PTP4A2, CCNL1, BBC3, FKBP2, ZNF706, CHMP2A, RNF213, SLC8B1, MRPL14, CD83, CREB1

Column: Table_2.xlsx-Sheet1-Gene_Name
Caption: 38, NFκB subunits NFκB2 (p52) and RELB, tumor suppressor p53, TNIP1, and CREB1 ( **Table S2**)  p65 promoter binding sites in colon cancer cells  Click here for additional data file
Genes (210): RAP2C, ZBTB14, MSANTD3, RRAS, VPS28, CXCL3, TNIP1, NAA80, RIGI, ZBTB25, PLEC, TESK2, PANX1, ANO9, MAP4K4, FCHSD2, SDC4, SNRPA1, PPP1R15A, CD276, RTKN, HIVEP2, SKIDA1, GSTO2, TRAPPC3, NR4A1, PTPN2, BNIP1, EIF2S3, IST1, NDUFAF4, MRPL30, CDC20B, DMXL2, BACC1, FAM110A, ICAM1, GPBP1, CXCL1, ATG16L2, PTK6, GLCE, KLHL5, YAF2, ENKUR, SCNN1G, PHLDA1, TRPV3, CACHD1, ETS1, GPATCH2L, MAP3K11, POLRMT, IL17C, BTG2, ATP5ME, AMER1, PLCG2, RNF213, ZNF581, MAML2, NFKB2, WAC, MRPL14, FOSL1, CNNM3, CD83, MCFD2, IKZF3, SGO1, SEC16A, TRAF3, SPPL2A, NINJ1, SMPD1, SLC25A12, NFKBIE, MAP2K3, ECT2, RCOR3, BCL3, SLC8B1, COX18, TJAP1, UBE2D3, TMEM263, RFFL, BBC3, IMMP2L, ANP32E, TYK2, FAM222B, EDC4, STAT1, NRARP, KLF10, MAPK6, TFE3, CHD4, NEURL3, WNT10A, RAB27A, KANSL1L, NOCT, NDUFV2, ZNF678, CHMP2A, F3, ANKRD33B, ZNRF1, CBLL1, FKBP2, ZNF641, SPATA6L, NFKB1, CCDC122, CXCL8, IRF1, EFEMP2, SF3B1, ZBTB10, NAB1, APLF, CYLD, PPP1R15B, STX11, KCTD11, MAP4K2, PLPP1, TNFAIP3, REL, TP53BP2, MYADM, KBTBD2, PHLDA2, SREBF2, POLR1F, TP53, PRRT2, OAS3, SLC9A8, APBA3, TMBIM4, CYREN, HMGXB4, OPTN, IRF2, ZC3H12C, MIDEAS, GCA, DNAJC10, HIP1, HDAC9, TEF, CCNL1, C12orf57, BIRC3, IKBKE, PLLP, IL32, SUCLG1, CA11, CREB1, FASTKD4, CXCL2, PDGFRA, NFKBIB, TBL1X, GSTP1, TICAM1, EPB41L2, REPIN1, PAK4, MTMR14, ZNF3, MAK, ARSG, CLIC4, ATP5MC1, TINAGL1, PAN2, THOC1, ZNF706, GNB1, SYNPO, DDX31, KLHL22, METTL21A, MAP3K8, CCL20, RAPH1, GPR108, DRAM1, TRIP4, TAF4B, HTATSF1, ALAS1, IL4I1, DARS1, PTP4A2, PRPF39, SIAH1, PBRM1, NFKBIZ, MAFF, LIPT1, SMG1, RELB, NFKBIA, CS

Column: Table_4.xlsx-Differently_modulated_TNFα_regu-gene
Caption: by TNFα, both in absence and presence of ERβ, in both cell lines ( **Table S4**)  Differently modulated TNFα-regulated genes by ERβ in colon cancer cells  Click here for additional data file
Genes (15): CXCL1, SLC9A8, CXCL8, PIEZO1, PIM3, NUAK1, BMP4, APOBEC3B, CSF2, BIRC3, SEC24A, PDGFB, GCH1, GOLGA7B, IER2

Column: Table_3.xlsx-HT29M_TNFa-gene
Caption: 274 genes in HT29 and 82 genes in SW480 cells ( Figure 3A , **Table S3**)  p65-bound and TNFα-regulated genes in colon cancer cells  Click here for additional data file
Genes (268): F3, IL32, PTHLH, DAPP1, ARL14, TNIP1, NR4A2, LAMC2, TANK, FAM110A, HIVEP2, HIVEP1, ICAM1, NAMPT, ZSWIM4, DUSP16, THBS1, KCTD11, FAM53B, LAMB3, B3GNT5, CDKN1A, ARRB1, CD59, IRAK2, IFNAR2, TGM2, ECE1, PLAUR, S100A3, PPP1R15A, SSPN, MTAP, SP4, SIX5, RELA, RPLP1, NECAP2, CXCL8, PARD6B, NMUR2, DENND3, CYP3A5, IL17C, BMP2, BDNF, GCH1, KDM6B, TRAF3, TFE3, ARHGAP18, PHLDA1, RAB35, BAIAP2L1, MTBP, PPARD, CXCL1, UPP1, STX11, RCOR3, TRIM47, CEBPD, TGFA, CX3CL1, STX2, GRB10, ZBTB7A, MCL1, RPL9, NAB1, SQSTM1, CXCL2, SLC25A22, IER2, MAP3K11, VDR, IRF1, ITGAV, MIX23, GGCT, FBRSL1, NFKBIZ, BCAR1, SLC2A6, NECTIN2, PIEZO1, FOSB, BTG2, ARRDC2, SMURF1, ETS1, TRIM33, CALN1, SNAPC4, NFKBIE, GPRC5A, GPAT3, H2AC19, RHBDF2, CCDC174, ANLN, NIBAN1, DNAJB6, CCDC102A, RAPGEF5, SHB, IKBKE, ANO9, KLF10, SMARCC2, PHC2, SPRY1, RCAN1, IFNGR2, VNN1, LDLR, SERTAD2, CGN, MSANTD3, HOXB5, ARL4A, PI3, CCNL1, NFXL1, BCL3, RND1, METTL4, SLC8B1, MAFF, SOCS5, TOX3, CLIP2, CD83, IRF6, SGPP2, TICAM1, B4GALT5, DRAM1, TGIF2, MAP3K8, BBC3, TNFAIP8, SDC4, RARRES1, RTKN, KLK10, ETS2, CDC42EP2, CNOT12, CSF2, CFLAR, TMBIM1, ELF3, ZFP36L1, TRIP10, FOSL1, TRIB1, GJB2, ABTB2, MAP2K3, KRT18, BIRC3, PHACTR3, BHLHE41, NFKBIA, RBM4B, CITED4, KLF5, NFKB1, DUSP1, IFNAR1, CREB1, TRIM25, PLPP3, TJAP1, PTGES, SEMA4B, SLC37A1, PRKAB2, PHLDA2, WNT10A, ALDH5A1, REL, NEDD4, STK40, NFKB2, RELB, FGD6, PIM3, IER5, CHD4, TNFAIP1, SERPINE1, PDGFB, EPHA2, TIFA, MYADM, CYP1B1, ZFP36, KDM2A, PTPRH, C3orf52, NFKBIB, NUAK2, WEE1, SOD2, NEDD9, GOLGA7B, EFNA1, CCL20, LIF, IL1B, TYK2, SBNO2, BCL11B, JUNB, LRG1, DNAAF2, ZNF641, FOXP1, APBA3, MAD2L1BP, PPID, RNF145, ZBTB14, TNFRSF10B, ADAM8, EHD1, NOCT, PTGS2, WWC1, SDCBP, HOXA2, NINJ1, RASSF6, TRIM29, PNRC2, ANKRD12, PANX1, PMAIP1, B3GNT6, PKDCC, HCAR1, ANKRD46, SERPINA3, MOB3C, YEATS4, CXCL16, CYLD, RNF135, KLF6, OGDH, NR2F2, FUT4, RNF19A, C17orf75, EFHD2, SFR1, IL4R, SMOX, IFNGR1, PIK3R1, LAMA3, CLDN1, IL6ST, TNFAIP3, CXCL10, OPTN

Column: Table_3.xlsx-SW480M_TNFa-gene
Caption: 274 genes in HT29 and 82 genes in SW480 cells ( Figure 3A , **Table S3**)  p65-bound and TNFα-regulated genes in colon cancer cells  Click here for additional data file
Genes (82): CCL20, RELB, MAFF, TNFAIP3, GOLGA7B, NFKB2, CACNG1, SLC2A6, KCNH3, BTG2, NFKBIE, TICAM1, SEMA4B, LAMA3, PNKD, CXCL1, SPAG1, NFKBIZ, KDM6B, NFE2L3, TNFRSF10B, CREB1, GCH1, JUNB, ZFP36, BIRC3, BIRC2, IRF1, TNFRSF9, NUAK2, CX3CL1, TLE3, PTPN2, CNOT12, BCL3, IRF2BPL, IRAK2, IL6ST, PPP1R15A, WNT10A, EHD1, F2RL1, EPHA2, IFNGR2, HIVEP2, IL32, DRAM1, NFKBIA, BCAR1, PLEKHA1, CHST15, ABTB2, ZNF697, PSTPIP2, STX11, PRRG1, SBNO2, NFKB1, MAP3K8, POLN, IKBKE, PLPP1, IL17C, WNT10B, NINJ1, CXCL2, KREMEN2, ETS1, PANX1, TNIP1, PMEPA1, CD83, SDC4, LAMC2, HIVEP1, IL23A, CSF2, CXCL8, SHB, MSANTD3, ICAM1, OPA3

Column: Table_3.xlsx-HT29M_SW480M_TNFa-gene
Caption: 274 genes in HT29 and 82 genes in SW480 cells ( Figure 3A , **Table S3**)  p65-bound and TNFα-regulated genes in colon cancer cells  Click here for additional data file
Genes (59): ETS1, MSANTD3, NFKB1, LAMC2, STX11, DRAM1, TNFAIP3, IRAK2, HIVEP1, IFNGR2, NFKBIZ, GCH1, IL6ST, CXCL1, TICAM1, MAFF, CD83, EPHA2, CSF2, MAP3K8, TNFRSF10B, NFKBIE, NFKBIA, IRF1, CXCL8, NFKB2, CREB1, LAMA3, ABTB2, KDM6B, JUNB, CNOT12, ZFP36, CXCL2, IL17C, ICAM1, BCL3, SDC4, RELB, WNT10A, NINJ1, PANX1, SBNO2, SHB, TNIP1, NUAK2, HIVEP2, GOLGA7B, IL32, BTG2, SLC2A6, BIRC3, CX3CL1, SEMA4B, IKBKE, EHD1, BCAR1, PPP1R15A, CCL20
